Paper: PMC10151485
Gene lists read by software from the paper's tables and supplementary files (Rummagene). Names were converted to human gene symbols, whatever the organism studied; row order is not kept.

Column: Table1.XLSX-Table_S2-Unnamed_3
Caption: Click here for additional data file
Genes (226): BAZ2B NDUFAF7 OLAH MC4R ABCG8 DNAJC1 CADM2 CLDN17 ADAMTS19 ACTL6A APBB1IP ASXL3 SPATA18 PGD TRH NRXN1 ORC6 RYR3 DNAH14 MINDY2 ELMOD1 PRKCI PLD1 CARNMT1 JAK2 ZNF382 LSM8 ZNF875 PTPRD RBP1 SMO TBC1D16 PIKFYVE P4HB URB2 ADAM10 SGCB PRTFDC1 GPAT3 TKTL2 NUMBL LHFPL3 GABRB3 NDUFB5 VHL TMA16 NOD1 LDLRAD4 EIF4A3 ICMT TRPS1 GALNT12 PCMTD1 SKIL SLC24A4 MCRIP1 ABCC11 MAGOHB RNF207 WDR88 TRIM68 BCAR3 TIPRL SLC7A14 NPHP4 CCDC7 TMCO5A FER UPF2 LRRC49 PTK2B THNSL1 SULT6B1 VSTM5 AHCYL2 PDE2A EPHX2 CLDN11 GAA DGKH IAH1 INSL6 LRP3 ZNF260 HES3 YWHAQ STIM1 CADPS2 LPL LRPPRC TCF12 GREB1 CTSO GABRG2 BRK1 CORIN IRAK2 SPRED1 RRM1 ITGA5 KCND2 MPDZ ELAPOR2 EIF2AK2 PPM1B ZNF644 PARD3 MTMR3 DPYD ANKRD7 SNX5 MPPED2 LATS2 GPC6 MAST2 TMEM236 CHN2 CHRDL2 ADCK1 FAM186A MIMS1 CHRNA2 SENP1 ST18 CFH ART3 OXER1 GCGR MYLK3 ATP10D SCN8A GALNT13 IWS1 HAAO POMP PIP4K2A CCDC40 ENKUR MRC1 FKBP14 CLYBL BDH1 PLCL1 SLC4A3 CD38 MYO16 PMFBP1 ABI3BP ELOVL6 TAF5L ST3GAL6 GNA14 BNC1 BCL2L13 ADAM17 REV3L CBLB TYR NUP54 THADA MICU1 ADK SLC4A8 KIAA1217 FUT8 PLEKHA8 LRRC38 ERICH6B TMOD2 MTA3 WARS2 LTBP4 SCRN1 ABTB2 RNF169 RPL22 TRPC3 SLC46A3 VPS35 FANCD2 CBX4 CEBPZOS PPP6R2 LARP4 TAB2 NR1D2 STPG2 ACO1 BID RPP38 STK11IP APCS STYK1 SPINK4 ABRAXAS1 TAFA1 FANCD2OS TRDN PRDM16 ACBD7 NMT2 GRAMD1B TBC1D2B TFG MEIG1 GPR153 TMOD3 PCED1B PPP1R27 KCNQ5 MAP4 ACSL5 KYNU CHD9 BBS9 RGS4 CEBPZ GALNT6 MRPL47 CARD14 MLLT10 LONP2 ZNF331 MC5R RNMT BMP5

Column: Table1.XLSX-Table_S3-Unnamed_3
Caption: Click here for additional data file
Genes (156): NKAIN2 PHF11 RNF14 RRAS IPO9 ESR1 ADAM18 NRG2 DMRT1 TLR2 GPC6 ZNF501 AP1G1 ABCC2 ECHS1 HAGH TJP3 NUBP2 PEBP4 OSM MYO1A GNA15 PKIA ACVR2A CUTC SCAF1 ELF3 LIF GMNC ZC2HC1A SLC17A5 TMC8 AVPR1A USP40 ANO1 GPC5 ORC4 TTC27 RAB3C LUC7L HBM EME2 MNAT1 PURA GNPDA1 MTG1 GNA11 NBEA TAFA2 NSUN3 AK4 TEC RANBP17 IRF3 IFNAR1 DUS3L DNM3 RNPEP RPSA SREK1IP1 TCF25 TAC3 SPSB3 SLC24A4 COMMD9 PDE6B DMRT3 SETDB2 IGFALS NRTN PRKAR2B NOP14 MREG PPP1R14C RNPC3 ANKS1B PDE7B SUPT3H CWC27 PPP1R12A TADA3 GRK4 MAPK8IP3 ATP5ME SPIRE2 ARPC4 BIRC6 MRPS34 PDE4D SELE KIT SPATA18 UBAC2 MEIOB RFFL COQ8A RNF175 KANK1 SLC75A1 SMG6 DNAJC6 PCGF3 SMPD3 CALCR BABAM2 TNRC6C WDR64 ANAPC1 SLC49A3 TIMD4 SLC25A38 ATXN1L GRM1 NME3 FBP2 EP300 PECR FBP1 PRR12 ZNF502 GRID2 NEMP1 MAL SHOX2 DICER1 PIP5K1C PRKCE PAOX NAV1 ADGRG1 TMC6 HTT TMEM131L CDK6 PRR22 RNF169 KIAA1143 ARPC5 RNF217 CD55 RSRC1 REL ADD1 ADCY9 RALY FAHD1 FOSL2 RAD51D DKK2 CAMK1 AMER2 DGKD APOBEC4 SGCB KLF15 KLHL3

Column: Table1.XLSX-Table_S4-Unnamed_3
Caption: Click here for additional data file
Genes (119): MFSD12 ZMAT2 SBF2 NIT2 DAD1 S100PBP NBEA KIAA0408 TNRC6B ADGRF5 CHGB PPIA CTBP1 NFIC LNX1 PDIA4 PSMD8 PDE7B PRDX3 TOMM70 HARS2 FNDC5 PDE4D HMG20B TBXA2R RANBP17 TKFC TSLIG3C RXFP2 ACTA1 PSENEN SLC35F2 GIPC3 RNF24 ANKS1B RAB3C L3MBTL2 DMRT1 RALY KIT TRMT6 DIS3L2 DNMT3A U2AF1L4 RELL1 PRODH2 MAVS DSE NSUN3 SLC43A3 NUP133 CCDC7 SPIRE2 HARBI1 PDE2A GGN CACTIN PHLPP1 SFXN4 AMBRA1 IGFLR1 ADCY9 SLC24A4 PIK3C2G LLPH FZR1 LEP GARIN6 BIRC6 SH3BP2 ELF2 P2RY12 SELPLG ARB2A GPR87 DNTTIP2 ANAPC1 GCLM ARHGAP33 ARNT2 SMIM24 DEF8 SELE STXBP4 PTPRC MED12L CWC27 ATG13 CORO1C TCF25 TMEM138 RASGRP4 ZNF488 PROSER3 CHADL EP300 HSPB6 KLF15 P2RY13 TMBIM4 RBP3 GRK5 CHMP4B DOHH CATSPERG DEUP1 SPRED3 TMEM248 LIN37 EIF2S2 STX19 KITLG IRAK3 DDB1 ARL13B GPC6 ZNF786 DMRT3 TNIP2

Column: Table1.XLSX-Table_S5-Unnamed_3
Caption: Click here for additional data file
Genes (215): HES3 GPR153 AHCYL2 SCN3B RPL22 IRAK4 LDLRAD4 CR2 PIK3C2G TRAK2 CADPS2 ZNF202 INSL6 GCGR PHIP CORIN KCND2 TRIM13 CCDC40 CALD1 JAK2 SORL1 BCL2L13 GNPNAT1 IAH1 GRAMD1C XRN1 RYR2 AMTN SLC35F1 APBB1IP SULT6B1 ICMT SLC24A4 STYX TBC1D2B NCKAP1L TMEFF2 KCNIP2 AQP4 NIPSNAP2 GPHN NAA15 IHO1 ENAM NDUFAF7 GAA DEPDC7 TBX15 LPL SPAG6 GTSF1 KIAA1217 THNSL1 CD38 REV3L CSTF3 ADAMTS19 THADA AGMO RAMP3 CEP78 CCZ1 ABCG8 ZNF567 LRRC49 AMBN SCARA3 CCSER1 GRAMD1B ATP10D LCT FSBP PIK3R1 CHD5 CACNA1S PRDM16 NMNAT2 ADTRP CFAP221 BMAL1 TTC28 NOD1 RNF169 ADAM17 PCNX4 WNT2B USP6NL RYR3 MTMR3 RFX7 HSPA8 CHRNA2 STIM1 PPP1R27 PRKCH ST7L NEK1 SDS ACO1 RAVER2 LHX5 ST3GAL6 SNX5 MIMS1 YWHAQ ZNF461 USP4 CAPZA1 ARHGAP11A EPHX2 CD276 RAD54B SLC8A1 RAB4A SCML4 PLCD4 ADAM12 ZDHHC21 MPDZ GMNC CCDC7 TRPS1 ST18 UBXN4 MAP3K4 RNF207 LRPPRC MAP3K7 CLEC5A FLACC1 ZNF644 UACA TMPRSS5 BID PTK2B CWC15 MKLN1 QRSL1 GNA14 ZEB1 NALF1 MRC1 CNOT9 TRIM68 CARNMT1 ZNF382 FANK1 MCRIP1 SDSL GRID2 INTS4 MGST2 PLBD2 SLC6A11 CXXC4 ASCL5 GRIP1 SLC60A2 GALNT13 PTPRD PARD3 PPP2R2B MYO16 SMO PRTFDC1 SGCD TCF12 RRM1 ADAM10 VIL1 MC4R CEBPZ MC5R WARS2 NRXN1 VPS13C CADM2 P4HB ART5 PLXNA2 ALKBH3 CLYBL PUS7L HSD17B4 ENKUR ASXL3 DHRS7 TCP11L1 RNMT MINDY2 CEBPZOS NFIB URB2 CHRDL2 ETFBKMT USP37 PCDH9 CREB5 SLAMF1 TMCO5A RSRC1 MRPS27 ABCC8 OGA PMS2 POLN RGS6 KCNRG KYNU MICAL3 SPRED1 STON1 USH1C PRKCE

Column: Table1.XLSX-Table_S6-Unnamed_3
Caption: Click here for additional data file
Genes (138): CSNK1G2 RIDA LRRIQ3 ADAT3 MED12L ADGRF5 DIS3L2 GNAT3 ZSCAN16 ERLN CALCR ARL13B TBXA2R USP39 ATM TMEM132C ENPP3 CNTNAP2 ESRP2 RECQL5 RPL21 TMEM248 YIF1B PPIA SELE RRAS SAP30BP PAPOLA GGN PIP5K1C PLAAT5 IRF3 GRM1 TTC27 OXR1 ARHGEF26 MYO15B ADAM18 HBM TSLIG3C KCNK6 BIRC6 NRG2 IFNGR1 METTL25 SMPD3 MFSD12 PAOX TCF25 DRC8 CWC27 ECHS1 EREG HERC5 SH3BP2 VPS13B DTHD1 COQ6 CCDC7 NIPAL2 DNMT3A PLA2G15 TNIP2 PRR12 HERC6 PRAP1 FAM161B MAL GPC6 P2RY13 DSG2 GSX2 SREK1IP1 ZKSCAN8 SPRN EPGN CALY RIOK3 NME6 CATSPERG PIGY SPRED3 DOHH RASL11A SCAF1 FZR1 DEF8 SMYD3 SMIM5 SPINK8 ATP1B3 TJP3 RASGRP4 PDE10A TGM6 CD55 FUOM CRADD STX19 ZNF410 P2RY12 ZNF165 LEP ENTPD5 TGM3 NTRK2 CACTIN REL MTG1 DDX10 PSMD8 DSE LUC7L GPR87 NFATC3 SUB1 MREG NEIL3 POP1 PYURF FAF1 CD1E ZBTB49 FUT8 SLC35D4 LRRIQ1 BBOF1 SPIRE2 SBF2 DKK2 DMXL1 NBEA DUS2 SCAMP4 MECOM ODF1 KIT PECR

Column: Table1.XLSX-Table_S7-Unnamed_3
Caption: Click here for additional data file
Genes (108): TFAM TMEM117 PXYLP1 COL25A1 LRRIQ3 NEDD4 CUX1 ZBTB38 MC2R LATS1 CLEC12A ZNF300 PDE4D CLEC12B SEH1L LEKR1 ANO9 INPP4B GRAMD2B SEC14L5 ACADVL CEP192 PNLIPRP2 CFB NELL2 STPG1 FAM135A EDNRA LRRFIP2 PLD1 APBA3 FGF14 CRACD STK3 KIF20B LAMC2 PTDSS2 NIPAL3 SLC25A17 UBR1 RNMT AHCY TSC22D1 GRIA1 MIMS1 DGKB ASGR1 NELFE CPNE1 GPR22 C2 RGS5 PLOD2 SDHAF4 ADGRL3 UVRAG PCMT1 RFX6 NMNAT2 NIPAL1 ITFG1 NUF2 FBXL20 FIG4 RNF8 SLC9A1 CDH6 PRKCE ARHGAP15 PTGER4 IL15 NMNAT3 TCF7L1 CRIM1 PGBD2 AADAT DLG4 TJP3 SLC17A5 LDLRAD4 COG5 KCTD16 DCHS2 SGMS2 CNGA1 UST NFS1 KCNJ3 FAM13A URI1 ACACA PAPOLB MRPL54 SKIC2 CSMD1 SMG1 TMEM62 BRIP1 ZNF239 ZDHHC20 KATNA1 NUP43 SOX5 SPAG4 PIP5K1C ADRA1A HADH EEA1
